Paper: PMC9004682
Gene lists read by software from the paper's tables and supplementary files (Rummagene). Names were converted to human gene symbols, whatever the organism studied; row order is not kept.

Column: mmc9.xlsx-Neuron_Marker_One_vs_Rest-Table_S8_Marker_genes_of_brain_cell_types_identified_using_gene_body_mCH
Caption: genes across inhibitory neuronal populations using transcriptome profiles generated with either snmCAT-seq or snRNA-seq (**Table S8**)  Table S8. Marker genes of brain cell types identified using gene body mCH, related to Figure 6
Genes (1968): A1CF ABAT ABCA1 ABCA12 ABCA13 ABCA4 ABCB1 ABCC1 ABCC4 ABCC9 ABCG8 ABHD3 ABLIM1 ABLIM3 ABTB2 ABTB3 ACAD10 ACKR3 ACO1 ACOT11 ACSL1 ACTA2 ACTN2 ACVR1 ACVR1C ACVR2A ADAM10 ADAM12 ADAM18 ADAM22 ADAM28 ADAMTS12 ADAMTS15 ADAMTS16 ADAMTS17 ADAMTS18 ADAMTS19 ADAMTS2 ADAMTS20 ADAMTS3 ADAMTS5 ADAMTS6 ADAMTS9 ADAMTSL1 ADAMTSL3 ADARB1 ADARB2 ADCY2 ADCY8 ADCYAP1R1 ADD3 ADGRA2 ADGRB3 ADGRD1 ADGRE2 ADGRE3 ADGRF5 ADGRL2 ADORA1 ADORA2B ADRA1A ADRA1B ADTRP AFAP1 AFAP1L2 AFDN AFF1 AFF2 AFF3 AFG1L AGAP1 AGBL4 AK5 AKAP13 AKNA AKT3 ALCAM ALDH1A1 ALDH2 ALDH7A1 ALG9 ALK ALPK1 ALPL AMOTL1 ANGPTL2 ANK1 ANKFN1 ANKRD18A ANKRD29 ANKRD30A ANKRD33B ANKRD44 ANKRD55 ANKS1A ANKS1B ANKS6 ANO1 ANO10 ANO2 ANO3 ANO4 ANO5 ANO6 ANOS1 ANTXR1 ANTXR2 ANXA11 ANXA13 ANXA2 ANXA4 AOAH AP1S3 APBB1IP ARAP1 ARHGAP10 ARHGAP12 ARHGAP15 ARHGAP18 ARHGAP22 ARHGAP25 ARHGAP26 ARHGAP28 ARHGAP31 ARHGAP42 ARHGAP6 ARHGEF10L ARHGEF26 ARHGEF28 ARHGEF37 ARHGEF40 ARHGEF6 ARL15 ARMC9 ARMH4 ARSB ARSJ ASAP1 ASAP2 ASB13 ASB2 ASB9 ASIC1 ASIC2 ASIC4 ASPH ASS1 ASTN2 ASXL2 ATF6 ATG5 ATG7 ATP10B ATP11C ATP2B4 ATP2C2 ATP6V0D2 ATP7B ATP8A2 ATP8B1 ATP9B ATRNL1 AUH AUTS2 B3GAT2 B4GALNT3 B4GALT1 B4GALT6 BACE2 BACH1 BACH2 BANK1 BARD1 BARX2 BCAR3 BCAS4 BCKDHB BCL11B BCL2 BCL2L11 BCL9 BDNF BEND3 BEND4 BEND5 BEST3 BICC1 BICD1 BLM BMAL2 BMP2K BMP3 BMP5 BMP6 BMP7 BMP8A BMPER BMPR1B BOC BRINP3 BRIP1 BSPRY BTBD9 C10orf90 C12orf60 C14orf39 C1QTNF7 C1orf87 C21orf91 C2CD2 C3 C7 C8orf34 CA10 CA13 CA3 CA8 CABLES1 CACHD1 CACNA1A CACNA1C CACNA1D CACNA1E CACNA2D1 CACNA2D2 CACNA2D3 CACNB2 CACNG4 CACNG5 CADM2 CADPS CADPS2 CALB2 CALCRL CALD1 CALN1 CAMK1D CAMK2D CAMTA1 CAPN13 CAPN14 CAPN2 CARD10 CARMIL1 CASR CATSPERB CBLN2 CCBE1 CCDC149 CCDC3 CCDC60 CCDC68 CCDC73 CCDC77 CCDC80 CCDC85A CCDC85C CCDC88C CCN4 CCNJL CCR3 CCSER1 CD101 CD274 CD33 CD36 CD5L CD96 CDC14B CDCP1 CDH1 CDH10 CDH11 CDH12 CDH13 CDH18 CDH2 CDH20 CDH22 CDH23 CDH3 CDH4 CDH6 CDH7 CDH8 CDH9 CDHR3 CDK14 CDK15 CDK18 CDK19 CDK6 CDR2L CDRT4 CEACAM7 CELF4 CELSR1 CEMIP CEMIP2 CEP164 CERS6 CFAP251 CFAP299 CFAP47 CFLAR CFTR CHD1L CHD6 CHD7 CHN2 CHODL CHRDL1 CHRM2 CHRM5 CHRNA2 CHRNA5 CHRNA6 CHRNA7 CHST11 CHST15 CHST6 CHST8 CHST9 CIT CLDN1 CLEC16A CLEC19A CLIC5 CLMP CLNK CLSTN2 CLTCL1 CMKLR1 CMSS1 CMTM8 CNBD1 CNGB3 CNIH3 CNPY1 CNTN3 CNTN4 CNTN5 CNTNAP2 CNTNAP3 CNTNAP4 CNTNAP5 COBLL1 COL11A1 COL12A1 COL15A1 COL16A1 COL19A1 COL21A1 COL22A1 COL23A1 COL25A1 COL27A1 COL4A1 COL4A2 COL4A3 COL5A2 COL9A1 COLEC12 COLQ COMMD10 CORO1C CORO2B COTL1 CPA6 CPAMD8 CPED1 CPNE2 CPNE4 CPNE5 CPNE8 CPNE9 CPS1 CPT1A CPVL CPXM2 CRACD CRACR2A CRADD CRB1 CREB3L2 CRHBP CRIM1 CRISPLD2 CRTAC1 CRYBG3 CSGALNACT1 CSMD1 CSMD2 CSPG4 CTBP2 CTIF CTNNA2 CTNND2 CTPS2 CTSC CUEDC1 CUX1 CUX2 CXCL12 CXCL14 CYP19A1 CYP26B1 CYP7B1 CYTH1 CYYR1 DAAM2 DAB1 DAB2IP DACH1 DAP DAPK1 DAPK2 DCBLD1 DCBLD2 DCC DCHS2 DCLK3 DCN DDAH1 DDR2 DDX10 DDX31 DDX4 DENND1A DENND2A DENND2B DENND2C DEPTOR DESI2 DGKB DGKD DGKG DGKH DGKI DHRS3 DHX32 DIAPH2 DIAPH3 DIP2A DIP2B DISC1 DISP3 DKK2 DLC1 DLEU7 DLG5 DLGAP2 DMD DNAH12 DNAH14 DNAH6 DNAH7 DNAH9 DNAJC1 DNER DNM3 DNMBP DOC2B DOCK10 DOCK11 DOCK4 DOCK8 DOK5 DOK6 DOP1B DPF3 DPP10 DPP4 DPP6 DPY19L1 DPY19L3 DPYD DRC11 DRD3 DSCAM DSCAML1 DSG3 DTD1 DTNB DUSP10 DYNC1I1 DYNC2H1 DYSF EBF2 EBF4 ECHDC3 EDA EDIL3 EDNRA EEF2K EEPD1 EFCAB3 EFCAB6 EFHC1 EFHD2 EFNA5 EGFR EHD1 EHD4 EIF4EBP1 ELAPOR1 ELAPOR2 ELAVL2 ELAVL4 ELFN1 ELK3 ELN ELOVL2 ELOVL5 ELOVL6 EMID1 EML1 EML4 EML5 EML6 EMP2 ENAH ENO4 ENOX2 ENPP1 ENPP6 ENTPD1 ENTREP2 EOGT EPB41 EPB41L2 EPB41L4A EPB41L4B EPHA5 EPHA6 EPHA7 EPHA8 EPHB1 EPHB2 EPHX1 EPHX2 EPM2A EPN2 EPPIN-WFDC6 EPS8 ERBB4 ERBIN ERC1 ERC2 EREG ERG ERN1 ESR1 ESR2 ESRP1 ESRRG ETS1 ETV1 ETV6 EVA1C EXO1 EXOC6B EXTL3 EYA4 EYS F13A1 FAH FAM107A FAM110B FAM114A1 FAM117A FAM124A FAM135B FAM163A FAM167A FAM168A FAM184B FAM20A FAM222A FAM241A FAM3B FAM3C FAM53B FAM89A FAP FARP1 FARP2 FARS2 FAT1 FAT2 FAT3 FAT4 FBLIM1 FBLN2 FBN1 FBN2 FBN3 FBXL7 FBXW10B FCGBP FCRL4 FERMT2 FGD3 FGD4 FGD5 FGD6 FGF1 FGF10 FGF12 FGF13 FGF14 FGF18 FGFR1 FGFR2 FHAD1 FHDC1 FHIP1A FHIT FIGN FILIP1L FIRRM FKBP5 FLNB FLT3 FMNL2 FMNL3 FNDC3A FNDC3B FOCAD FOLH1 FOXN3 FOXO1 FOXO3 FOXP1 FOXP2 FRAS1 FREM1 FREM2 FREM3 FRK FRMD3 FRMD4B FRMD5 FRMD6 FRMPD1 FRMPD3 FRY FSBP FSTL1 FSTL4 FSTL5 FUT8 FUT9 FYB1 FYCO1 FYN GAB1 GAB2 GABRA5 GABRB1 GABRG1 GABRG3 GAD1 GAD2 GALNT10 GALNT12 GALNT13 GALNT14 GALNT16 GALNT17 GALNT2 GALNT6 GALNT7 GALNT9 GALNTL6 GAREM1 GAREM2 GARNL3 GAS7 GATAD2A GBE1 GCNT2 GCOM1 GCSAML GDPD5 GFPT2 GFRA1 GFRA2 GHR GLCE GLDC GLDN GLIS1 GLIS3 GLRA2 GLRA3 GLRX GLT8D2 GLYAT GMDS GML GNG12 GNG2 GNG4 GNG7 GNGT1 GOLIM4 GPA33 GPATCH2 GPC5 GPD2 GPM6A GPR137B GPR149 GPR176 GPRIN3 GRAMD1B GRAMD2B GREB1 GREB1L GREM1 GREM2 GRHL2 GRIA4 GRID1 GRID2 GRIK1 GRIK2 GRIK3 GRIK4 GRIN3A GRIP1 GRK5 GRM3 GRM4 GRM7 GRM8 GRPR GSE1 GSG1L GSN GTF2A1L GTF2IRD1 GUCA1C GUCY1A1 GUCY1A2 GULP1 GXYLT2 HAP1 HAPLN1 HAS2 HBE1 HBG2 HCN4 HCRTR2 HDAC4 HDAC9 HDDC2 HECW1 HEG1 HEPHL1 HERC6 HGF HIP1 HIPK1 HIPK2 HIVEP1 HLCS HMBOX1 HMCN1 HPCAL1 HPSE HPSE2 HRH1 HS3ST2 HS3ST3B1 HS3ST4 HS3ST5 HS6ST2 HS6ST3 HSD17B12 HTR1E HTR2C HTR3B HTR4 HTR7 HTRA1 HUNK HYCC1 IFT43 IGDCC3 IGDCC4 IGF1 IGF1R IGF2R IGFBP4 IGSF1 IGSF21 IGSF9B IKBKB IL10RA IL12RB2 IL15RA IL1RAP IL1RAPL1 IL1RAPL2 IL2RA IL4R IL6R IMMP2L IMPA2 INHBA INO80C INPP4B INPP5D INPP5F INSYN2A INSYN2B IPCEF1 IQCJ IQCJ-SCHIP1 IQGAP1 IQGAP2 IRAG2 IRAK2 IRF2 IRS1 ISOC1 ITGA1 ITGA11 ITGA2 ITGA6 ITGA8 ITGA9 ITGAM ITGAX ITGB5 ITGB8 ITPK1 ITPR1 ITPR2 ITPRID1 ITPRIP ITSN1 JADE1 JADE3 JAG1 JAM3 JARID2 JAZF1 JDP2 KANK1 KANSL1L KAT2B KAZN KCNAB1 KCNC2 KCNC4 KCND2 KCND3 KCNH1 KCNH5 KCNH7 KCNH8 KCNIP1 KCNIP4 KCNJ5 KCNJ6 KCNK10 KCNK2 KCNK3 KCNMA1 KCNMB2 KCNN1 KCNN3 KCNQ1 KCNQ3 KCNQ5 KCNS3 KCNT1 KCNT2 KCTD8 KDR KIAA0319 KIAA0825 KIAA1217 KIAA1614 KIAA1671 KIAA1958 KIAA2012 KIF13B KIF16B KIF26A KIF26B KIF6 KIRREL1 KIRREL3 KIT KIZ KL KLF12 KLF5 KLHDC8A KLHL1 KLHL14 KLHL29 KLHL3 KLHL32 KLHL5 KMO KREMEN1 KSR1 L3MBTL3 L3MBTL4 LAD1 LAMA3 LAMA4 LAMB1 LAMB3 LANCL3 LAPTM4B LARGE1 LARS2 LBH LCORL LDAF1 LDLRAD3 LDLRAD4 LEKR1 LEMD1 LGI2 LGMN LGR5 LGR6 LHCGR LHFPL2 LHFPL3 LHFPL6 LHX6 LIFR LIMA1 LIMCH1 LIMD1 LIMK2 LIMS1 LIN7A LINGO2 LIPA LMO1 LNPEP LNX2 LONRF3 LOXL2 LPGAT1 LPIN2 LPP LRCH1 LRFN2 LRGUK LRIG1 LRIG3 LRMDA LRP1B LRP5 LRP8 LRRC1 LRRC36 LRRC38 LRRC39 LRRC3B LRRC4C LRRC8C LRRFIP1 LRRIQ1 LRRK1 LRRTM4 LRTM1 LRTM3 LSAMP LTBP1 LUZP2 LY86 LYPD1 LYPD6 LYPD6B LYVE1 LZTS1 MACROD1 MACROD2 MAD1L1 MAGI1 MAGI3 MALT1 MAMDC2 MAML2 MAML3 MAMLD1 MAN1A1 MAN1C1 MAN2A1 MANBA MAP2K1 MAP2K6 MAP3K1 MAP3K4 MAP3K7CL MAP3K8 MAPK4 MAPKAP1 MAST4 MB MB21D2 MBNL1 MBP MCC MCM5 MCTP1 MCU MCUB MDFIC MDGA1 MDGA2 ME1 ME3 MECOM MED12L MED27 MEGF10 MEGF11 MEIS2 MELTF MERTK MET METAP1D MFAP3 MFSD6 MGAT4A MGAT4C MGAT5 MGLL MGST1 MGST2 MICALL1 MICU1 MID1 MINAR1 MINDY4 MINDY4B MIPEP MITF MKX MLLT3 MMD2 MME MMP26 MN1 MNS1 MPDZ MPP7 MPPED2 MRAP2 MRE11 MREG MROH2B MS4A14 MS4A6E MSI2 MSR1 MTA3 MTCL1 MTHFD1L MTHFS MTSS1 MTUS1 MTUS2 MUC12 MUC13 MVB12B MX2 MYBPHL MYH11 MYH9 MYLK MYO10 MYO16 MYO18B MYO1B MYO1D MYO1E MYO3A MYO3B MYO5B MYOF MYOM1 MYOM2 MYRFL MYRIP MYT1 MYZAP N4BP2 NAB1 NACC2 NALF1 NAV2 NAV3 NBAS NCALD NCAM2 NCAPG2 NCK2 NCKAP5 NCOA2 NDNF NDRG1 NDRG4 NDST3 NDST4 NDUFAF6 NEB NEBL NECAB1 NECAB2 NEGR1 NEK6 NELL1 NEO1 NET1 NETO1 NFATC3 NFIA NFIB NFKB1 NFKBIZ NGF NGLY1 NHS NIBAN2 NID2 NINL NIPAL3 NKAIN1 NKAIN2 NKAIN3 NKD2 NLGN1 NMBR NMNAT3 NMU NOL4 NOS1 NOS1AP NOS2 NOSTRIN NOVA1 NOX3 NPAS1 NPAS3 NPL NPNT NPR3 NPSR1 NR2E1 NR3C2 NR4A3 NRCAM NREP NRG1 NRG3 NRP1 NRP2 NRROS NRXN1 NRXN3 NSMCE2 NT5DC1 NTM NTN4 NTNG1 NTNG2 NUMB NWD1 NXPH1 NXPH2 NYAP2 OLFM3 OLFML2B OLR1 OPCML OPRD1 OPRK1 OPRM1 OR3A2 OR51B5 OR5V1 OR7C1 OSBPL10 OSBPL3 OSTM1 OTOF OTOGL OVOL2 OXR1 P2RY14 P2RY6 P3H2 PACRG PACS1 PACSIN2 PADI2 PADI3 PADI6 PAG1 PALD1 PALLD PALM2AKAP2 PALMD PALS1 PAM PAN3 PAPPA PAPPA2 PAPSS2 PARD3 PARM1 PARVB PAWR PBX3 PCARE PCBP3 PCCA PCDH11X PCDH11Y PCDH12 PCDH15 PCDH17 PCDH7 PCDH9 PCNX2 PCP4 PCSK2 PCSK5 PCSK6 PCTP PDE10A PDE1A PDE1C PDE3A PDE4B PDE4D PDE7B PDE8A PDE9A PDGFC PDGFD PDGFRA PDGFRL PDLIM1 PDPN PDYN PDZD2 PDZRN3 PDZRN4 PEAK1 PEBP4 PELI1 PELI2 PEMT PEPD PEX5L PFKP PHACTR1 PHACTR2 PHF21B PHKB PHLDB2 PHLPP1 PID1 PIEZO2 PIK3AP1 PIK3R3 PIP4K2A PIP5K1B PITPNC1 PKD2L1 PKIB PKNOX2 PKP2 PKP4 PLA2G7 PLA2R1 PLCB4 PLCE1 PLCH1 PLCL1 PLCL2 PLCXD2 PLCXD3 PLD5 PLEKHA7 PLEKHD1 PLEKHF2 PLEKHG1 PLIN3 PLOD1 PLOD2 PLPP3 PLPP4 PLS1 PLS3 PLXDC2 PLXNA4 PLXNB1 PMFBP1 PNOC PODN POFUT3 POLA1 POLE POPDC1 POPDC3 POU2F2 POU5F1B POU6F2 PPARA PPARGC1A PPFIA2 PPM1E PPP1R12B PPP1R14C PPP1R17 PPP1R1C PPP1R21 PPP1R9A PPP2R2B PPP4R4 PRAG1 PRDM1 PRDM16 PRDM5 PRELID2 PREP PREX1 PREX2 PRICKLE1 PRIM2 PRKAG2 PRKCA PRKCE PRKCQ PRKD1 PRKG1 PRKG2 PRKN PRKX PRLR PROM1 PRORP PROX1 PRR16 PRSS3 PRUNE2 PSD3 PSG8 PSKH2 PSME4 PTBP3 PTCH1 PTCHD4 PTGER3 PTGFRN PTGIS PTH1R PTH2R PTK2B PTK7 PTPN13 PTPN3 PTPRD PTPRE PTPRF PTPRG PTPRK PTPRM PTPRN2 PTPRQ PTPRT PTPRU PTPRZ1 PVALB PXDC1 PXDN PYGL QKI QRFPR QTMAN R3HCC1L RAB27A RAB27B RAB31 RAB3B RAB3C RAB3IL1 RAB3IP RAB8B RAD18 RAD51B RAD54B RADIL RAI14 RALGAPA2 RALGPS2 RALY RALYL RAMP1 RAMP3 RANBP17 RAP1GAP2 RAPGEF1 RAPGEF3 RAPGEF4 RARB RASA3 RASGEF1B RASGEF1C RASSF3 RASSF4 RASSF5 RASSF8 RBFOX1 RBFOX3 RBM20 RBMS1 RBMS3 RCAN1 RCAN2 RCAN3 RCL1 RCOR1 RCSD1 RDX REC114 RELL1 RELN RERG RETREG1 REV3L RFLNA RFX3 RFX4 RFX8 RGL1 RGMA RGS12 RGS17 RGS3 RGS5 RGS6 RGS7 RGS8 RGS9 RGSL1 RHBDD1 RHOBTB1 RHOBTB3 RHOJ RHOQ RIGI RIN2 RIPOR2 RIT2 RNASET2 RNF130 RNF144A RNF144B RNF152 RNF180 RNF182 RNF213 RNLS ROBO1 ROBO2 ROR1 RORA RORB RP1 RPS6KA5 RPTOR RSPO2 RSPO3 RSPO4 RSU1 RTTN RUBCNL RUNX1 RUNX1T1 RUNX2 RXFP1 RXRA RXRG RYR1 RYR2 RYR3 S1PR3 SACK1G SAG SAMD3 SAMD4A SAMD5 SAMHD1 SAMSN1 SASH1 SATB1 SBF2 SCARA3 SCD5 SCML4 SCN1A SCN5A SCN9A SCP2 SCUBE1 SCUBE2 SDCCAG8 SDK1 SDK2 SEC24D SEL1L3 SELE SELENOP SEMA3A SEMA3C SEMA3D SEMA3E SEMA3F SEMA5A SEMA5B SEMA6A SEMA6D SERINC5 SERPINE2 SETBP1 SFMBT1 SFMBT2 SFRP1 SFRP4 SGCD SGCG SGK1 SGK3 SGMS1 SGPL1 SGPP2 SH2D4B SH3D19 SH3GL2 SH3PXD2A SH3RF1 SH3RF3 SHB SHC4 SHISA6 SHISAL1 SHROOM3 SIAH3 SIDT1 SIGLEC5 SIGLECL1 SIPA1L1 SIPA1L3 SKAP1 SLA SLAMF1 SLC10A7 SLC15A5 SLC17A8 SLC1A2 SLC22A10 SLC22A3 SLC22A6 SLC22A8 SLC22A9 SLC24A2 SLC24A3 SLC24A4 SLC25A13 SLC25A21 SLC25A48 SLC26A11 SLC26A4 SLC29A3 SLC2A13 SLC2A9 SLC30A4 SLC30A8 SLC34A2 SLC35D4 SLC35F1 SLC35F3 SLC35F4 SLC38A11 SLC39A11 SLC44A5 SLC45A2 SLC45A4 SLC47A1 SLC4A4 SLC67A1 SLC6A11 SLC6A2 SLC7A1 SLC7A14 SLC7A2 SLC9A2 SLC9A9 SLCO1A2 SLCO1B1 SLCO1B3 SLCO2A1 SLCO3A1 SLCO4C1 SLCO5A1 SLCO6A1 SLIT1 SLIT2 SLIT3 SMAD2 SMAD3 SMAD9 SMARCC1 SMCO4 SMG6 SMOC1 SMOC2 SMURF1 SMYD1 SMYD2 SMYD3 SNCAIP SND1 SNRK SNTG1 SNTN SNX29 SNX33 SNX7 SORBS1 SORCS1 SORCS2 SORCS3 SOX13 SOX5 SOX6 SP100 SPAG16 SPARC SPATA13 SPATA22 SPATA6 SPECC1 SPEF2 SPHKAP SPIDR SPOCK1 SPOCK3 SPON1 SPOP SPSB1 SPTA1 SPTB SRGAP1 SSBP2 SSBP3 ST14 ST3GAL6 ST6GAL2 ST6GALNAC3 ST8SIA1 ST8SIA4 STAMBPL1 STARD13 STAT3 STAT4 STAT5B STEAP3 STIM1 STK10 STK32A STK32B STK39 STON1-GTF2A1L STON2 STPG2 STXBP4 STXBP6 SUCLA2 SUCLG2 SULF1 SULF2 SUPT3H SUSD1 SUSD6 SV2C SVEP1 SVIL SWAP70 SYCP1 SYN3 SYNDIG1 SYNE3 SYNJ2 SYNPO2 SYNPR SYT10 SYT17 SYT6 SYT9 SYTL2 SYTL5 TAC3 TACC1 TACR1 TACR3 TAFA1 TAFA2 TAFA4 TANC1 TANGO6 TARS3 TBC1D4 TBC1D8 TBL1X TBL1Y TBX15 TCERG1L TCF12 TCF7L2 TCN2 TCP11L2 TDRP TECTA TEK TENM1 TENM2 TENM3 TENM4 TESC TESPA1 TET2 TEX11 TEX2 TEX9 TFDP2 TFEB TFEC TG TGFB2 TGFBI TGFBR3 TGM2 THEMIS THEMIS2 THSD7A THSD7B TIAM1 TIAM2 TICRR TIE1 TIMP2 TIMP3 TIPE3 TLCD4-RWDD3 TLE1 TLE3 TLE4 TLL1 TLL2 TLN2 TMC7 TMCC3 TMED3 TMEFF2 TMEM108 TMEM117 TMEM131L TMEM132C TMEM132D TMEM132E TMEM163 TMEM178B TMEM182 TMEM196 TMEM200A TMEM255A TMEM47 TMEM51 TMEM65 TMOD1 TMPRSS2 TMTC1 TMTC2 TMTC4 TNC TNFRSF11A TNFRSF19 TNFSF11 TNIK TNNT2 TNR TNS1 TNS3 TOGARAM2 TOPAZ1 TOX TOX2 TOX3 TP53I11 TPCN1 TPD52L1 TPK1 TPO TPRG1 TRABD2A TRAF3 TRAF5 TRAM2 TRERF1 TRHDE TRIM2 TRIM22 TRIM5 TRIM54 TRIM62 TRIM66 TRIM67 TRIM71 TRIOBP TRMT9B TRPC3 TRPC4 TRPC5 TRPC6 TRPC7 TRPM3 TRPM4 TRPS1 TSC22D3 TSHZ1 TSHZ2 TSKU TSPAN11 TSPAN15 TSPAN18 TSPAN33 TSPAN5 TSPAN9 TSPEAR TTC23 TTC27 TTC28 TTC29 TTC6 TTLL1 TTLL5 TTN TVP23C TVP23C-CDRT4 TXLNB TXNDC5 TYW1B UBASH3B UBE2E2 UBE2E3 UBE3D UBL3 UGT1A10 UGT1A5 UGT1A6 UGT1A7 UGT1A8 UGT1A9 ULK4 UNC13B UNC13C UNC5B UNC5C UNC5D USH2A USP3 USP40 USP43 USP54 USP6NL UST UTRN VAC14 VASH2 VAT1L VAV1 VAV2 VCAN VGLL4 VIP VIPR2 VIT VPS13A VPS13C VRK1 VSTM2B VWA8 VWC2 VWC2L VWDE WASF3 WBP1L WFDC1 WFS1 WHRN WIF1 WIPF3 WLS WNK3 WNT3 WNT4 WNT7A WSCD1 WSCD2 WWC1 WWOX WWP1 WWP2 WWTR1 XIRP2 XKR4 XKR6 XXYLT1 XYLT1 ZBBX ZBTB16 ZBTB20 ZBTB46 ZBTB7C ZC3H12C ZFAT ZFHX3 ZFPM2 ZHX2 ZMAT4 ZMIZ1 ZNF20 ZNF365 ZNF385B ZNF385D ZNF407 ZNF423 ZNF462 ZNF488 ZNF536 ZNF608 ZNF618 ZNF664 ZNF704 ZNF804A ZNF804B ZNF827 ZNRF3 ZPBP ZRANB3 ZSWIM6

Column: mmc9.xlsx-Non-Neuron_Marker_One_vs_Rest-Table_S8_Marker_genes_of_brain_cell_types_identified_using_gene_body_mCH
Genes (317): ABCG2 ABHD2 ABI3 ACKR3 ACSBG1 ACSS1 ACTN4 ACVRL1 ACY3 ADAMTSL2 ADGRF5 ADORA2A ADORA3 AFAP1 AGT AJM1 APC APOD APOE ARHGDIB ARHGEF17 ASPNAT ATP10A ATP1A2 B3GNT2 BAG3 BCAN BCL11B BGN BIN1 BSG C1QA C1QB C1QC C20orf202 CA4 CABLES1 CACNG4 CALD1 CAMK2G CASKIN2 CAVIN2 CCND2 CCR1 CD2 CD248 CD34 CD3D CD52 CD69 CD93 CDC42EP4 CHST1 CLEC2D CLU CNP COL1A1 COL1A2 COPE COX7A1 COXFA4L2 CSF1R CSPG4 CSRP1 CTSB CX3CR1 CYBB CYTH3 CYTH4 DHRS9 DNAJB2 DOK2 EDNRA EGFL7 ELFN2 ENG ENO1 EPAS1 EPHA2 EPN2 ERMN ESYT2 ETS1 ETS2 EVI2B EZR F3 FAM167A FAM217B FAM78A FASLG FCGR3A FGFR3 FN1 FOLR2 FOXS1 FUT7 GAL3ST4 GFAP GGT5 GIMAP7 GJA1 GJB6 GJC1 GLUD1 GLUL GP1BB GPCPD1 GPER1 GPR146 GPR17 GPR174 GPR183 GPR34 GPR37 GPRC5C GPT2 GRAP2 HAMP HEG1 HEPACAM HEY2 HEYL HIC1 HIGD1B HIP1R HLF ICAM2 IFI27 IFITM2 IGFBP4 IGSF6 IL10 IL10RA IL32 IRF8 ISLR ITPKB JAG1 KANK2 KIRREL1 KLF6 KLHL26 KLRC4-KLRK1 LAIR1 LAPTM5 LAT LCP2 LIMS2 LPAR5 LRIG1 LRP1 LRRC32 LZTS1 MAG MAP4K2 MBP MEF2D MFGE8 MFSD2A MGLL MIER2 MN1 MOBP MPEG1 MSI2 MTSS2 MUSTN1 MYL3 MYL9 MYO1B MYRF MYT1 NACC2 NCS1 NDUFA7 NET1 NEU4 NHERF1 NHERF2 NINJ1 NOTCH3 NR1D1 NSMF NTHL1 OAF OLFM2 OLR1 OPALIN P2RY12 P2RY14 PAG1 PALD1 PBXIP1 PCDH18 PCDHGC3 PCDHGC4 PCDHGC5 PDGFB PDGFRB PDXK PFKP PGF PHLDB3 PILRA PLCG1 PLEKHO1 PLEKHO2 PLLP PLP1 PMEPA1 PODXL POLR2F PPARD PPP1R3C PRELP PRKCD PRR33 PSPN PTEN PTGDR2 PTPN6 PTPRZ1 RAC1 RASL12 RGMA RGS10 RHBDF2 RHOH RNF152 RNF166 RYBP S1PR3 S1PR4 SASH3 SCARA3 SCD5 SDC3 SDC4 SELPLG SEMA3G SERPIND1 SERPINE2 SF3A1 SFXN5 SH2B3 SHMT2 SIGLEC9 SIRPA SLA SLC12A7 SLC13A4 SLC1A2 SLC1A3 SLC25A18 SLC25A33 SLC29A3 SLC2A1 SLC38A11 SLC38A5 SLC41A1 SLC5A6 SLC6A12 SLC7A1 SLC7A10 SLC7A5 SLC9A1 SLCO2B1 SNN SNRK SNTA1 SOCS6 SOX10 SPAAR SPARC SPARCL1 SPN SPNS2 SPRY4 SRARP ST6GAL1 STING1 TAF1C TAGAP TBC1D10A TBC1D10C THSD1 TIMP3 TIPE1 TIPE2 TLE3 TLR7 TM4SF1 TMEM119 TMEM184B TMEM204 TNK2 TNS1 TOB2 TP53BP2 TPM2 TREM2 TRIB2 TTYH1 TTYH3 TYROBP UACA UBA7 VASN VSIR WDR86 XYLT1 ZCCHC24 ZFYVE21 ZIC4 ZNF488 ZNRF3
